Paper: PMC11350432
Gene lists read by software from the paper's tables and supplementary files (Rummagene). Names were converted to human gene symbols, whatever the organism studied; row order is not kept.

Column: zuae068.nxml-Table_2-Biomarker
Genes (19): CA5A, CCL20, CFHR5, CTSD, CXCL8, ENG, F7, GDF15, IGFBP1, IGFBP7, IL4R, NPPB, OSMR, PAPPA, PROC, SERPINA5, SPP1, TIMP1, VEGFA

Column: zuae068_supplementary_data.pdf-2-Unnamed_0
Genes (10): APOM, CD163, CDCP1, CHI3L1, DECR1, F11, MB, PON3, SIRT2, VCAM1

Column: zuae068_supplementary_data.pdf-2-IGFBP_7
Genes (23): ARTN, CCL23, CFHR5, ENG, FABP4, FETUB, GAS6, GLO1, IGFBP6, KITLG, LIF, LTBP2, MFAP5, OSM, PAPPA, PRSS2, PTX3, RARRES2, REN, TGM2, TNFRSF10A, TNFSF10, TNFSF14

Column: zuae068_supplementary_data.pdf-3-TR
Genes (25): ADA, AGRP, ANGPT1, AXL, BOC, CCL17, CD84, CEACAM8, CSTB, HGF, IL36R, LEP, LYVE1, MMP12, NID1, PCOLCE, PRSS27, SLAMF1, SOD1, SOD2, SORT1, ST6GAL1, STAMBP, TEK, TNFSF13B

Column: zuae068_supplementary_data.pdf-4-CTRC
Genes (22): DCN, FABP2, HAVCR1, IDUA, IKBKG, IL16, ITGB1BP2, LPL, MARCO, MERTK, MMP7, PGF, PRSS8, SERPINA12, SLAMF7, SPON2, SRC, STK4, TF, THBS2, THPO, TNFRSF11A

Column: zuae068_supplementary_data.pdf-5-TNFRSF13B
Genes (24): AXIN1, CCL11, CCL19, CCL25, CCL28, CCL4, CD244, CD40, CD5, CD6, CD8A, CST5, CX3CL1, CXCL10, CXCL11, CXCL5, CXCL6, CXCL9, DNER, IL13, IL2, VEGFD, VSIG2, XCL1

Column: zuae068_supplementary_data.pdf-6-IL33
Genes (33): ALCAM, ANG, ANGPTL3, AOC3, AZU1, C1QTNF1, C2, CA1, CA3, CA4, CCL14, CCL15, CCL16, CCL18, CCL24, CCL3, CCL5, CD46, CD59, CD93, CDH1, IL4, IL5, IL7, LTA, NRTN, SULT1A1, TNF, TNFRSF9, TNFSF11, TNFSF12, TSLP, VEGFA

Column: zuae068_supplementary_data.pdf-7-CDH5
Genes (31): CHIT1, CHL1, CNDP1, CNTN1, COL18A1, COL1A1, COMP, CPA1, CPB1, CR2, CRTAC1, CST3, CTSZ, CXCL1, CXCL16, DEFA1, DPP4, EFEMP1, EGFR, EPHB4, FAP, FAS, FCGR2A, FCGR3B, FCN2, GNLY, GP1BA, GP6, ICAM1, ICAM3, IGFBP3

Column: zuae068_supplementary_data.pdf-8-IL_1RT2
Genes (30): HSPG2, IL18, IL7R, ITGAM, ITGB2, KIT, KLK6, LCN2, LILRB1, LILRB2, LILRB5, LTBR, MBL2, MEGF9, MEPE, MET, MPO, NCAM1, NOTCH1, NRP1, PAM, PCSK9, PGLYRP1, PI3, PLA2G7, PLTP, PLXNB2, PRCP, PRTN3, PTPRS

Column: zuae068_supplementary_data.pdf-9-QPCT
Genes (27): GDNF, REG1A, REG3A, RETN, SAA4, SCGB3A2, SELE, SELL, SELP, SERPINA7, SPARCL1, SPON1, TCN2, TFF3, TFPI, TGFBI, TGFBR3, THBS4, TIE1, TIMD4, TIMP4, TNC, TNFRSF10C, TNFRSF14, TNXB, UMOD, VASN

Column: zuae068_supplementary_data.pdf-11-Biomarker
Genes (32): ACE2, ADM, AMBP, ARTN, CA5A, CCL20, CCL23, CD4, CES1, CFHR5, CTSD, CTSL, CXCL8, ENG, F7, FABP4, FETUB, GAS6, GDF15, GLO1, GRN, HAO1, HMOX1, IGFBP1, IGFBP6, IGFBP7, IL10, IL4R, IL6, LIF, LTBP2, NPPB

Column: zuae068_supplementary_data.pdf-12-Biomarker
Genes (23): KITLG, MFAP5, MMP10, NTF3, OSM, OSMR, PAPPA, PARP1, PRELP, PROC, PRSS2, PTX3, RARRES2, REN, SERPINA5, SPP1, TGM2, TIMP1, TNFRSF10A, TNFRSF10B, TNFRSF11B, TNFRSF14, TNFSF10
